Paper: PMC5644600
Source: Rummagene, which extracts columns of genes from supplementary tables. Genes are given as human symbols even where the study used another organism, and not in the table's order.

Column: ott-10-4925.nxml--Hub_gene; ott-10-4925.nxml--Gene_name
Caption: in prostatic intraepithelial neoplasia and different stages of PCa, including primary and metastatic tumors (**Table 5**)  Specificity and sensitivity of hub genes identified in our study that are frequently hypermethylated as potential biomarkers for prostate cancer (PCa)GSTP1DAPKRASSF1CDH13CDKN2ACD44AR
Genes (7): AR DAPK1 CDH13 CD44 CDKN2A RASSF1 GSTP1
